Paper: PMC12047661
Gene lists read by software from the paper's tables and supplementary files (Rummagene). Names were converted to human gene symbols, whatever the organism studied; row order is not kept.

Column: Suppemental_Data_and_Methods.pdf-2-Target
Genes (5): BLM, BRCA1, DNA2, PRIMPOL, WRN
